Paper: PMC12852738
Gene lists read by software from the paper's tables and supplementary files (Rummagene). Names were converted to human gene symbols, whatever the organism studied; row order is not kept.

Column: 41598_2025_33260_MOESM14_ESM.xlsx-Table_S7_Curated_NonCanonic-Gene
Genes (8): ARG1, ARG2, ASS1, CPS1, INSR, IRS1, OTC, SLC2A4
